Gene lists read by software from the paper's tables and supplementary files (Rummagene). Names were converted to human gene symbols, whatever the organism studied; row order is not kept.

Genes (9): S100B, IL17A, CD40, ICAM1, MMP12, CCL2, IL18, SFTPD, IL2
Column: wxae102_suppl_supplementary_material.pdf-10-Unnamed_0

Paper: PMC12262047
